Paper: PMC7684870
Source: Rummagene, which extracts columns of genes from supplementary tables. Genes are given as human symbols even where the study used another organism, and not in the table's order.

Column: txaa197.nxml--Gene
Caption: for 30 s. Primers were designed to span exon boundaries using Primer 3 software (**Table 2**)  Primer sequences used for RT-PCR analysis of lamb fat tissuesUCP1MYF5FABP4CYCACTBGAPDH
Genes (6): CYCS FABP4 UCP1 ACTB MYF5 GAPDH
